Gene lists read by software from the paper's tables and supplementary files (Rummagene). Names were converted to human gene symbols, whatever the organism studied; row order is not kept.

Genes (15): GZMB, CD4, CEACAM8, FOXP3, CD68, CD34, NCAM1, CD14, CTLA4, CD274, PDCD1LG2, CD163, CD27, CD8A, IL7R
Column: 13058_2025_2119_MOESM2_ESM.docx-0-MBC6_SPS_versus_NST

Genes (12): TGFB3, CD163, NOS2, TGFB1, TNF, MRC1, CSF2, CD84, IL10, IFNG, TGFB2, CD86
Column: 13058_2025_2119_MOESM4_ESM.docx-0-Unnamed_0

Paper: PMC12522275
